Gene lists read by software from the paper's tables and supplementary files (Rummagene). Names were converted to human gene symbols, whatever the organism studied; row order is not kept.

Genes (5): C2, C5, C6, C3, C4A
Column: mmc4.csv--GeneList
Caption: Multimedia component 4

Paper: PMC9758498
